Paper: PMC2712589
Gene lists read by software from the paper's tables and supplementary files (Rummagene). Names were converted to human gene symbols, whatever the organism studied; row order is not kept.

Column: mdp251.nxml--Biomarker
Caption: relevant settings. Even data from clinical studies cannot be accepted before they are reproduced. **Table 1**  Potential cutaneous melanoma biomarkers detected by immunohistochemical analysis of tissue microarraysHsp90RGS1OsteopontinHER3ING4ING3NCOA3MCM4MCM6
Genes (8): NCOA3 ING4 MCM4 ERBB3 HSP90AA1 RGS1 ING3 MCM6
